Paper: PMC2893102
Gene lists read by software from the paper's tables and supplementary files (Rummagene). Names were converted to human gene symbols, whatever the organism studied; row order is not kept.

Column: 1476-4598-9-143.nxml--Gene
Caption: individuals and with survival. We used a previously reported dataset containing transcriptome profiles for **1**  Transcripts associated with survivalC7orf30C8orf59C8orf76CCT6ADCAF13DNAJC8FADDFAF2FUBP3MRPL15NFE2L2OSMRPPFIA1PURBRAD23BRANBP6SSSCA1STEAP3TOR1BTREM1UCK2VPS54YIPF5ZNF410
Genes (24): MRPL15, YIPF5, ZNRD2, FUBP3, FAF2, RAD23B, VPS54, RANBP6, FADD, OSMR, CCT6A, RBIS, MALSU1, DCAF13, TOR1B, DNAJC8, PPFIA1, STEAP3, NFE2L2, C8orf76, ZNF410, UCK2, PURB, TREM1

Column: 1476-4598-9-143-S4.XLS-Table_S3_final_3_m-Gene_Symbol
Caption: used a previously reported dataset containing transcriptome profiles for 167 OSCC primary tumors and **4**  Additional file 4Table S3. Transcripts differentially expressed in OSCC vs. controls  Click here for file
Genes (109): DCAF13, ENSA, U2SURP, DMAC1, SLU7, TMEM39A, PC, PCYT1A, DNAJB11, NDUFB2, ADCY3, TAF6, LTA4H, COL10A1, GTPBP4, PPP2R2A, TREM1, CCND2, NUTF2, ZNRD2, BAG1, ETFRF1, ZNHIT2, SNX2, SENP5, SLC25A26, UCK2, RAF1, PCM1, MRPL15, IMPDH2, CAMSAP1, QRICH1, DTX3L, EN1, CCT6A, CTNNA1, SPG21, FADD, POP7, DHX30, TOR1B, RBBP8, ERCC5, DACT1, MTREX, GMPS, ZNF639, SF3B3, YEATS2, PPFIA1, INTS10, SENP2, EIF2S1, USP14, KLHDC10, CMTR2, GTF2E1, COPS4, ATP5F1A, UBE2Q1, MRPL47, MPHOSPH6, RIOX2, OSMR, CEP97, LONP2, MCM5, VPS54, MYNN, CSNK2A2, DNAJA2, PHKB, VAV3, PSMB4, CIP2A, PIK3R4, TMEM185B, RNF170, SKIC8, HDHD2, UBXN7, POLR1D, MBD2, GK5, HLTF, TMEM209, FXR1, NDUFA2, AK3, ATF7, ACTL6A, MUC1, ZHX1, TSN, PTPDC1, NFX1, SNAPC3, PBX1, ZDHHC21, BBS2, MRPL13, RYK, UMPS, PAK2, C18orf21, AFG3L2, MCM7, PLPP6
